Paper: PMC11428652
Source: Rummagene, which extracts columns of genes from supplementary tables. Genes are given as human symbols even where the study used another organism, and not in the table's order.

Column: biomedicines-12-02049.nxml-Table_2-Target
Genes (8): GSDMD NLRP3 FOXO1 STAT1 ADAM15 HMGB1 CLDN2 NFKB1
